Paper: PMC9368171
Source: Rummagene, which extracts columns of genes from supplementary tables. Genes are given as human symbols even where the study used another organism, and not in the table's order.

Column: ijerph-19-09603.nxml--Sample_Number
Caption: improved PIG models (CRITIC-PIG and Entropy-PIG). The results are listed in Table 5 and **Table 6**  Three PIG values and evaluation results of 14 confined groundwater samplesC1C2C3C4C5C6C7C8C9C10C11C12C13C14
Genes (9): C5, C4A, C7, C2, C6, C9, C3, SUPT20H, C12orf57
